Paper: PMC11727522
Gene lists read by software from the paper's tables and supplementary files (Rummagene). Names were converted to human gene symbols, whatever the organism studied; row order is not kept.

Column: biomedicines-12-02664.nxml-Table_1-Biomarker
Genes (9): VEGFA, PDGFRA, ATRX, TP53, EGFR, MGMT, PTEN, H3-3A, TERT
